Source: Rummagene, which extracts columns of genes from supplementary tables. Genes are given as human symbols even where the study used another organism, and not in the table's order.

Genes (277): PIK3R5, F2RL1, CITED4, VWA2, GABRR2, TES, RASD2, LRRN3, MDGA1, KCNG4, LRFN5, RBP5, COL2A1, CIDEA, ZHX2, NICOL1, PSCA, SLC6A2, KLHL40, SLC27A1, TUSC3, KRT222, DCX, ENPEP, DAZL, ZIC1, ATOH8, PCBD1, LIMK2, PAX2, SYNC, CRHBP, TNNI1, SNX16, CLRN1, SLC4A8, CDH4, CYP1B1, IL13RA2, ABCA12, GFRAL, NPFFR2, CFAP70, USP54, DISC1, CYP27C1, FOLR1, FAM13C, PRKAG2, ROPN1L, CSRP2, GADL1, HMGCLL1, CACNG4, TMEM72, GSG1, SBSPON, KRT24, COL9A3, SLC30A8, RERG, SOD3, SLIT2, COL9A1, STX19, DOK7, PMP22, WDR86, C1S, SLC13A3, RIT2, SHISA2, NPNT, BCAS1, ELMO1, TMEM100, PGM1, ATP6V0D2, SOX3, DVL1, ABLIM2, SLC4A10, LMO3, CA12, MT-ATP6, RASSF8, RRH, SYT6, RNF216, SLC45A2, DRAXIN, CYB5A, NPY5R, POMC, COPZ1, RLBP1, F10, ANKRD33B, FNDC5, CRACR2B, PPIL6, RBP1, SLC1A7, OPN5, RAG2, GBE1, TGM2, USH1C, PAX5, KCNH7, SNAP91, TFEC, GPA33, GJB2, VTN, HPGDS, ZIC4, EGF, IL17REL, CSDC2, TENM4, CCR6, LAPTM4B, HMX1, ATP4B, MT-ATP8, CAV3, NEBL, ASB9, NTN1, LRBA, EPCAM, SLC39A12, LRRC3B, NPR3, ASZ1, CD247, STAC, TMPRSS9, DNER, DLGAP1, CREB5, PCSK5, CPA6, NXNL1, FGF18, FSHB, PDC, S100A6, ST8SIA6, MPP2, BMP5, KIAA1217, BEGAIN, FABP7, CHL1, SLCO1B3, AMY2A, HSD17B2, MYBPHL, DPF3, CNTNAP2, KCNJ13, HUNK, DPP6, CDH8, DIPK1C, BMP6, COL9A2, SMIM5, CCDC80, RDH10, CHRNA3, FAR2, LRRN1, ASB7, AMIGO2, PTPRF, GUCA2B, C18orf63, TNC, FABP4, TMEM240, CLCA2, CCL20, ARC, ABCC8, HOMER2, HSPA2, HCRTR2, GLIS3, FOXP2, OTOGL, ADGRG6, CXCL12, SLC23A2, FIGN, UGT8, CCDC25, ANKRD6, WNT11, FABP5, ITGB5, MTNR1B, SYPL1, GMIP, DUSP16, RAMP1, OTX1, OPRM1, TMPRSS7, ABCA4, GRIA4, DIPK1A, CDON, VIPR2, CA6, PDE9A, SERPINB5, STC2, LRIT3, JAK3, GJB6, NOTUM, SLC16A12, FOXL3, DDR1, ZDHHC2, FGF7, BMPR1B, SOX5, ALDH1A3, MAEL, TSPO2, DENND3, GALNT6, MALRD1, TCFL5, CALB1, GPX8, NDP, VIT, POPDC1, AOAH, CDKL2, RFLNA, CKB, MANSC4, CXXC5, SLC9A7, PRKAR2B, SLCO1C1, KLHL14, IKZF2, CFC1, WNK2, FLRT3, MECOM, NIM1K, CNDP2, FGFRL1, SLC2A12, SLC6A6, CNMD, PTN, ALDH1A1, WNT7B, KLHL9, CLYBL, GABRA6, MET, ATP6V1C2, COL22A1, USP43, FAM149A, PLEKHH1, GABRR1
Column: 41598_2025_94589_MOESM2_ESM.xlsx-GFP_ve_DEG-external_gene_name

Genes (842): ARHGAP25, HBZ, NEUROD1, TRHR, SEMA3G, KCNK13, COL6A2, KERA, ZNF488, DLX2, DLX3, IRF1, CYTH4, DUSP10, NRCAM, ETS1, IL15, ASPA, PLA1A, ITGA11, NECAB2, ANXA10, SAMSN1, SLC2A6, CHRNA6, ZCCHC24, EBF3, ONECUT2, IGFBP2, FSTL5, DES, LRRC17, ERG, MAP3K8, PDE7B, MFNG, RAC2, SLCO2A1, SH2B3, MMP2, NTRK3, CD248, MALL, TRIL, ACTL6B, SLIT3, HAPLN1, ICOSLG, IRX1, RAMP3, LCP1, SNTB1, PRDM5, DNASE2B, MCF2L2, HTRA1, F2RL2, FIBIN, TMEM37, HIC1, ARHGAP28, S1PR1, RBM38, ZNF366, TBX18, FAM20A, TIMD4, HPCAL1, GALR1, TOM1L1, GRIFIN, GALNTL6, WLS, MUSTN1, UNC5B, RGS2, AEBP1, ANGPT1, TAL1, PITX1, LAMB1, TRPC6, RFLNB, RNF122, HAS2, FXYD6, FGF3, LPAR6, EPYC, TWIST2, DNAI7, TUBB3, PDGFRB, MARCHF2, SPI1, RORB, ATP8B1, NR4A3, NELL1, GSTA3, IL18R1, IL1R2, GDF3, CAMK1G, CHST15, BTBD17, C3orf52, CXCL14, NCF4, SMC1B, PLCH2, FLT4, DNASE1L3, DAAM2, TBX22, WIPF1, PAX3, CSF1R, BDNF, SCG2, CHRNA1, GJC2, CYP3A4, PTPRQ, SLC38A8, KIFBP, DMBX1, ELAVL2, PIEZO2, TFPI, MARCHF3, MGP, TMEM204, NWD2, TAFA1, NOL4, NRK, GLIS1, KLHL6, IYD, MPZL2, SV2C, JAG1, CD82, KCNB1, SEMA3A, BHLHE22, RGS1, AQP9, PRRX2, ARHGEF9, ADGRL4, FOXC2, ATP10B, GAS2, SCGN, GFRA2, GREM2, CASS4, ITM2C, NEFM, SEMA6A, EDN3, PDGFD, CD200R1, COL6A1, ITGB3, LOX, SLC9A9, IL1R1, EBF2, PROCR, SCN8A, USH2A, EMP1, NHLH1, AMN, TESC, CBFA2T2, TNNT3, CYP2D6, PDGFC, PRELP, TNFRSF19, GPER1, LITAF, AKR1D1, NOTCH1, A4GALT, CSGALNACT1, PODXL, IL10RB, EDNRA, FAM20C, BLK, CMKLR1, MYPN, F2R, LMX1A, MME, P3H2, RHOJ, TIE1, FILIP1, RHOH, HLX, SLC24A2, AGTR1, AR, ANO1, KLHL35, LRRN2, OSR1, SORCS3, GASK1B, CHRND, UACA, RNPEP, CCR5, TOX3, IL33R, SEZ6L, LAMA4, ARHGEF3, RPS6KA2, DBX2, CD36, SNX20, PRSS56, EYA1, CNTN2, NEURL1, SLC8A1, ADAMTSL2, LMO2, ADAMTS19, CBY2, ECEL1, TREM2, ST18, EPHA7, DCN, SLCO3A1, PCDHAC1, KCNA10, NKAIN4, NHERF2, PAPPA, DLL4, ALX1, PPP1R3B, AJAP1, NEUROD4, SLC17A6, RBP3, SLC16A10, LZTS1, LMO1, WNT2B, PGM5, RARB, CORO2A, NRARP, TFAP2C, NTN3, ROBO2, ESM1, C1QTNF6, EDIL3, RARRES1, RND3, MBP, FN1, PAH, PDE4D, NMI, KDR, ABCG2, BCL2A1, LMX1B, UTS2B, TNFAIP2, BDKRB2, PRSS12, FBLN5, C1QTNF4, HHIPL2, ITGBL1, SNCG, NTRK2, CREB3L1, VWA1, KLHL4, ATP1B1, RPS6KA3, ADORA2A, PHLDB2, ULK1, CSF2RA, RXFP1, AKAP12, NFASC, SPOCK1, RBM24, HEPACAM2, GALNT15, MSX2, PRICKLE1, ABLIM3, FBXO32, FGF19, NPAS2, SLC4A1, PTGER4, ITGA4, FOXF2, PDE10A, ADCYAP1R1, BRINP1, RANBP3L, TNFSF15, ELFN1, APLN, STARD13, EPHA4, KANK4, RBPMS2, AHR, COL1A1, CHAC1, UPB1, C3AR1, FRMD6, UPP1, F2RL3, TMC3, RXRG, NTN4, AQP1, SKAP2, MMRN1, MYO5C, GRM3, DOCK10, KCNK3, RYR3, LRP1B, ADCY8, CPNE4, TNR, DMGDH, SH3PXD2A, GPR65, SH2D3C, SLA, CARD11, NOS3, EOGT, MYCT1, UBASH3A, TAGLN, SH3BP2, FYB1, TRPC4, ASCL1, PDZRN4, RFTN2, SOX8, WWTR1, ITGA9, DUSP1, TRAM2, SLC6A1, NUDT15, PELO, PCDH19, IL1RAP, IL11RA, TEK, EVA1B, C1orf198, TASL, ATOH7, MYOM3, RIPOR1, TNS1, CDK14, MMP23B, HIVEP2, THRB, GLT8D2, ITIH5, PTF1A, NOTO, SERPINB11, KCNMB1, ADAM19, LY96, KYNU, THBS2, FOXO1, APOLD1, ATP10A, C1QC, TOX, RHOBTB1, SH3TC1, FKBP6, DUSP5, FGF9, CTBS, INHBA, FGD5, GJA5, PDE5A, HBA1, CACNB2, FAH, STARD8, FBLN2, COLEC10, KCNJ5, PCDH18, COL12A1, BANK1, MYT1L, INPP5D, PROK1, CYTL1, PTPRR, FAM124A, COL8A1, TFPI2, STK10, ADAM33, ARSI, CD48, ENOX1, SPNS3, COL14A1, FER1L6, RSPO1, CACNA1C, RIN3, MRC1, TGFBR3, COL25A1, MEP1B, PMAIP1, TIPARP, SP8, COL5A2, SLC2A9, GPR183, SLIT1, ST8SIA4, CLVS1, LCP2, HCLS1, GATA2, DOCK9, CACNA2D1, MMP16, GAD1, SNAP25, ADGRF5, CGA, PGM2, SRRM3, SERPINB10, PLCXD1, DIO2, PDGFRA, CNRIP1, TNFAIP6, PCSK2, GEM, RCSD1, CAPN9, STAB2, SNTA1, KLF7, MEF2C, TGFB1, BMP2, FLI1, SRMS, CDH5, SYK, ANGPT4, TOX2, NR5A2, IL31RA, COL4A1, SIAH3, MASP1, CNTN5, AIF1L, SSTR5, SV2B, SH2D6, TNFRSF11B, ASIC2, ISL1, RGS8, PPFIBP2, TMEM233, LRP4, GFPT2, PAG1, ASIC5, EGFL7, SHE, ADCYAP1, ABCB1, SOCS3, ARSB, PITX2, GRIA2, PRDM1, TSHZ3, P2RY13, ID1, GCNT1, HEYL, CER1, SFN, HHEX, SULF2, DUSP26, GNG13, HAVCR1, GPRC5C, PAM, PHLDA2, TBX2, GUCY1A1, OLIG2, ONECUT3, MAOA, SIX1, TLR4, CYBB, PHACTR2, CXCR4, ACTA2, KCNJ8, CDH17, ADRA1B, SERINC5, IL21R, PLAC9, TGM4, CD34, FGL2, EMILIN2, LY86, ITGA8, ZBTB18, ARSH, KITLG, C1QTNF7, HTR2A, MBOAT1, VWF, CNR1, MICALL2, CAMK1D, PRKCD, ARSJ, PRDM8, ADGRB3, VSTM4, NAALAD2, PI15, PRSS23, ARAP3, EGFLAM, VGLL3, ADGRG2, GCHFR, LINGO2, BCL2L14, GRAPL, CEMIP, RHAG, IHH, ADAMTS7, MYBL1, FNDC1, DCDC2, EGR1, PTPRC, PDE1A, CCL4, SLC16A7, CPED1, ARHGAP45, KLF2, ATP2A3, GJA4, ADGRL2, KCNJ15, GHR, INPP4B, THSD1, NRP2, CMKLR2, ARHGAP15, KLHL23, MYO1C, ALLC, DRD4, KLF6, FOXD1, DZIP1L, ANO6, P2RY8, KCNS2, OGN, VXN, MYO1A, NHERF4, RBP4, ANTXR1, HPGD, PTGES, CCDC102B, SERTAD4, MYT1, FLT1, TM4SF18, NRAP, RNF152, BAMBI, TMEM196, GJD2, CYP26A1, XPNPEP2, HAPLN3, ABI3, IL22RA2, DLC1, NEFL, TFAP2D, GLRB, PTPRB, PENK, SMOC2, PTPRG, RGCC, COL1A2, EBF1, CEP126, THBS1, COL6A3, KCNE3, CPE, FHL2, FGFR3, STK32A, STAB1, LYVE1, WNT8B, CERS1, CXCL8, SVIL, LOXHD1, PPP1R14C, TMEM51, ASB2, CH25H, KLF13, ANTXRL, CBFA2T3, MYL4, NUDT3, KCNJ2, CTSK, TMEM26, CD3E, FHL1, BTG2, ZNF804B, CMTM7, CCDC141, VSIG4, CABLES2, CHRNA7, C1QB, MICAL1, DIPK2B, NRXN3, APCDD1, CNTF, TIMP4, SPP1, SNAI1, SLC16A4, F13A1, FAP, CALD1, CKMT1B, TIMP3, PLAC8L1, GUCA1B, HEY1, SLITRK6, LHX1, PDGFB, KHDRBS2, RUNX1T1, COL13A1, TMEM163, TRPV2, ECRG4, ANXA13, HSD3B1, TAGLN3, UNC5D, RIPPLY3, IRAG1, MYF6, CALHM5, SCN11A, TWIST1, HBE1, AFF3, NCKAP5, POSTN, S1PR3, ENC1, EPB42, PTHLH, COL3A1, KLHL38, SOCS2, ZNF385B, MMP27, NXPH1, JAG2, EOMES, DEPTOR, ACE, KANK3, ALPK2, TLR5, EGFR, PSTPIP2, SELENBP1, AFAP1L1, RGS18, CHRM5, TFAP2A, FOXL2, IFI6, AKAP6, POU4F3, PTPRM, SSTR3, SLC39A8, PROX1, JAKMIP1, STMN3, ADGRA1, C8B, ZFHX4, DLX1, P2RY6, CD83, AASS, GRK5, PARVG, MYL9, TRPM8, CD1B, ALDH1A2, GNAT3, COLEC12, HTRA3, EML4, CDH19, RGS3, KRT23, ZMYND10, PIK3R6, DHRS3, PPP1R17, ARHGAP27, PLSCR5, SPON2, WNT6, TRHDE, SERPINE3, GAB2, HTR1E, CMTM6, LFNG, SPOCK3, COCH, VSX1, DYDC2, PDGFA, EMX2, FOXC1, ALX4, CCR2, LAPTM5, CDH11, RNASE6, PTGS1, SYT4, PIWIL1, OLFML1, LHFPL2, PID1, GDF2, PRSS35, PRRX1, CD80, MXRA8, NRG1, PCDH12, RD3L, RELN, CHGB, LPXN, CALCRL, LUM, HGFAC, CORIN, CFD, SPRY4, MCTP2, CYGB, WNT9A, ELOVL2, GABRG3, RGS13, IRAG2, NPL, SYNPO2
Column: 41598_2025_94589_MOESM2_ESM.xlsx-GFP-ve_DEG-external_gene_name

Paper: PMC11933247
